Paper: PMC6292105
Source: Rummagene, which extracts columns of genes from supplementary tables. Genes are given as human symbols even where the study used another organism, and not in the table's order.

Column: 12931_2018_953_MOESM1_ESM.xlsx-Table_S1-Unnamed_2
Caption: Of these, 225 SNPs were found from asthma GWAS via the NHGRI-EBI GWAS Catalog [**1**]  Table S1. Asthma-associated SNPs from genome-wide association studies. Table S2. Asthma-associated SNPs from candidate gene studies. Table S3. Asthma-associated variants with protein coding annotation. Table S4. Ethnic specific linkage disequilibrium between asthma variants and 1000GP variants. Table S5. Annotation of all variants in linkage disequilibrium with asthma variants. Table S6. Missense variants not predicted to be deleterious in linkage disequilibrium with asthma-associated variants. Table S7. eQTLs within asthma-associated variants. (XLSX 1149 kb)
Genes (148): EMX2, GAB1, SMAD3, SARDH, IL2RB, PSORS1C1, JMJD1C, SUSD6, SLC30A8, SMARCA2, SLC6A11, GRM3, SAMD5, VAV3, COPS8, HLA-DQB1, REEP3, ZNF665, HPSE2, KLHL5, PDS5B, PCDH20, IL13, IL6R, IGSF3, COMMD10, IL33R, SPMIP3, GSDMA, NDFIP1, TLR1, BTNL2, LPP, PTCHD3, CYTH3, PYHIN1, ZBTB10, AP2A2, XPR1, PTGES, INSR, KLK11, ORMDL3, ETV6, FLRT2, FER, ZBTB39, BACH2, PTHLH, HLA-DRA, CSMD3, ZNF80, IL12RB1, BCR, CDK2, ZBTB38, CSRP2, RAD51B, EDIL3, TSLP, ZNF608, PREP, XKR6, PEX14, SEMA3E, RORA, PLEKHG4B, PIKFYVE, GRIN3A, CD247, ZPBP2, UPK3A, IPCEF1, CDHR3, CLSTN2, TAFA2, CDCA7, ADAMTS9, TNS1, PBX2, BAX, NOTCH4, PDE4D, IL5RA, FMNL2, ERBB4, MROH7, WDR36, SGCG, C6orf118, DGKH, SLC22A5, KIF16B, RAD50, HLA-DQA1, IKZF4, YES1, OAS2, H2AC25, RAP1GAP2, SEC31A, FGF9, ERCC4, CSNK1G3, LRP1B, ID2, SLC8A1, TRPA1, GRID1, WDR72, PRKG1, IL18R1, MKLN1, GSDMB, SCG3, TSBP1, ZIC4, ADORA1, SLC24A2, ATG3, FBXO11, IL33, HLA-DQA2, RANBP6, CRCT1, CRISPLD2, TMTC2, LRRC32, GPR31, HLA-DOA, C11orf71, CDK5RAP2, TBXT, GATA3, SLC25A46, MAGI1, ACO1, PDGFRA, SIM2, PSAP, ABI3BP, CLEC16A, D2HGDH, TRPM8, RAB11FIP2, LHPP, MPPED2, IKZF3

Column: 12931_2018_953_MOESM1_ESM.xlsx-Table_S2-Unnamed_2
Genes (79): TLR9, SPINK5, PDE10A, MMP12, STAT6, TLR3, TBXA2R, PCDH1, CCL2, ADRB2, TLR8, EDN1, NQO1, CD14, ARG2, IL4, CSF2, CX3CR1, SCGB1A1, CYSLTR2, TLR7, SERPINE1, IL12B, ALOX5AP, CHIA, IL18, CMA1, NPPA, CYP2R1, BDNF, IL4R, TBX21, OPN3, CLCA1, HLA-G, PLAUR, MMP9, NGF, TNFSF4, MYLK, ACKR1, LTC4S, IL17A, PTGDR, INPP4A, CYSLTR1, ADAM33, MRC1, NPSR1, LTA4H, CCL11, IL10, NAT2, CYP24A1, CCL26, CD200, IFNG, LTA, NOD1, IL6, CCL24, CD28, TGFB1, PHF11, IRAK3, CTLA4, PEX19, FLG, VDR, CXCL8, DPP10, CCL5, TNF, TLR4, MS4A2, TRPV1, TLR10, ITGB3, NR3C1

Column: 12931_2018_953_MOESM1_ESM.xlsx-Table_S3-Unnamed_1
Genes (37): ITGB3, GSDMA, ADRB2, MS4A2, OAS2, MYLK, TBXA2R, MRC1, INPP4A, CDHR3, MROH7, IL4R, NPPA, PLAUR, CYSLTR2, ADAM33, MMP9, CTLA4, TGFB1, TLR1, BDNF, NR3C1, NQO1, VDR, CX3CR1, SPINK5, TLR7, GSDMB, TLR10, NGF, CHIA, CSF2, EDN1, NAT2, TLR4, CDSN, CCL11

Column: 12931_2018_953_MOESM1_ESM.xlsx-Table_S5-Unnamed_4
Genes (258): BRD2, SHPK, NOTCH4, LPP, BDNF, MMP12, IPCEF1, TMTC2, RAP1GAP2, PTGES, PDS5B, PTGDR, HLA-DQA2, CLCN6, ADAMTS4, SMAD3, COPS8, SLC25A46, STAT6, CX3CR1, ERBB2, CCL5, DENND1B, FTL, MIEN1, CCL26, HLA-B, RAD50, IL33, HEATR9, CDHR3, SUSD6, PODXL, TLR1, C6orf15, RAB11FIP2, INSR, ARPP21, CDCA7, KIF16B, TAFA2, FMNL2, CHIA, TWF2, HLA-DQA1, TEK, PTCHD3, TLR10, CYP2R1, GPR31, PSAP, GAL3ST2, DPP10, SPINK5, TSBP1, ARRDC2, PDE4D, OAS2, CD247, PLAUR, OPN3, IL13, TLR7, HLA-DPA1, NQO1, GRIN3A, PHF11, LRP1B, MAVS, TSLP, CRCT1, NPPA, MMP9, CDH23, PCDH1, TBX21, TGFB1, LHPP, TLR4, NOD1, CCDC97, HLA-G, CLEC16A, VAV3, GAS1, PSORS1C2, SLC12A5, TNFSF4, H2BC26, LTA, TLR9, PGAP3, PSMD3, IL6, XKR6, LCE5A, CRB1, IL2RB, SEMA3E, CCL2, TRPV1, MMADHC, PIKFYVE, IL33R, LRRC3C, PEX14, NEMP1, VDR, RAD51B, TLR8, WDR36, PBX2, RANBP6, CDK2, HLA-DRB1, LST1, MKLN1, GRB7, TMEM91, ORMDL3, CXCL8, ADAMTS9, CD14, DGKH, RPS26, SLC22A5, TRPV3, CSMD3, IGSF3, GRM3, C11orf71, CYP24A1, IRF1, SARDH, BTNL2, IL10, ITGB3, PTH2R, D2HGDH, SLC22A4, CSRP2, LTC4S, ETV6, MYLK, MAGI1, PDE10A, SCG3, ZNF347, IFNG, COMMD10, AGER, NAT2, MICA, PRKG1, AP5S1, HLA-C, NPSR1, FER, PSORS1C1, IDH1, CSF2, TFG, JMJD1C, IL6R, ADAM33, INPP4A, SGCG, DFFA, CYTH3, ZPBP2, GSDMA, CDSN, LTA4H, TNF, PEX19, RORA, PMEL, IRAK3, MOB3B, EDIL3, IL2RA, MPPED2, CLCA1, CMA1, HAL, RCBTB1, NR3C1, PYHIN1, ZNF665, IL18, RIGI, ZBTB38, EQTN, BCR, CRISPLD2, RBM17, ABI3BP, ACO1, EDN1, GYS1, CD28, XPR1, IL4R, TBXT, PREP, ALOX5AP, IL5, MROH7, HDAC7, ALAS1, GAB1, CADM4, IL12B, GIPC3, DCLK1, SETDB2, SEC31A, CYSLTR1, HLA-DRA, HLA-DQB1, ERBB4, CCL11, GSDMB, GRID1, SLC30A8, IL4, ATG3, GFRA4, ADORA1, CCL24, HPSE2, FBXO11, DCAF8, IKZF3, IL36R, TBXA2R, TEX12, DEXI, TNS1, CADM3, IL18R1, CLSTN2, MS4A2, CTLA4, CSTF2T, KLHL5, CHML, IKZF4, PLEKHG4B, SLC6A11, TRPM8, PNMT, HLA-DPB1, REEP3, ADRB2, BACH2, SLC35A5, SDHD

Column: 12931_2018_953_MOESM1_ESM.xlsx-Table_S6-Unnamed_1
Genes (29): ZPBP2, PIKFYVE, CHIA, CCL24, D2HGDH, TGFB1, VAV3, IRAK3, TLR9, LCE5A, HLA-DPB1, SPINK5, HLA-DPA1, NPSR1, LTA, CDHR3, PSORS1C1, IL6R, HLA-DRA, CDSN, HLA-DQA1, GSDMA, TSBP1, IL13, BCR, HLA-DQB1, IL33R, BTNL2, PLEKHG4B

Column: 12931_2018_953_MOESM1_ESM.xlsx-Table_S7-Unnamed_1
Genes (5): NUP42, CIC, B9D2, CDC25B, AIF1
